Paper: PMC12755271 (part 1 of 2)
Source: Rummagene, which extracts columns of genes from supplementary tables. Genes are given as human symbols even where the study used another organism, and not in the table's order.

Column: nihpp-2025.12.23.25342890v1.nxml-Table_2-Nearest_gene
Genes (11): APOE INPP5A KLF3 MIEF2 NBEAL1 NUAK1 PLEKHM1 PMS1 RUNX2 STX6 TTC1

Column: media-2.xlsx-Table_S5_BAGHan_GWAS_hits-Unnamed_8
Genes (19): ACTR1B ANGPT1 C16orf95 CLASP2 CR1L CYP26C1 DLG1 GNA12 HTT KIAA1614 MAPRE3 MBD5 MFHAS1 NUAK1 PDE8A PPP2R2A PRDM5 TRIOBP ZBTB32

Column: media-2.xlsx-Table_S6_BAGHan_genes-Table_S6_A_total_of_718_genes_implicated_via_positional_eQTL_or_chromatic_interaction_mapping_for_BAGHan
Genes (669): ABHD1 ABHD15 ABRA ACAA1 ACTR1B ACVR2A ADAMTSL3 ADD1 ADGRF3 ADO ADRA1A ADRA2C AGBL3 AGBL5 AKAP10 AKAP13 AKR1B1 AKR1B10 AKR1B15 ALDH3A1 ALDH3A2 ALDOC ALKBH6 ALPK3 AMZ1 ANGPT1 ANK3 ANKEF1 ANKRD13B ANKRD23 ANKRD36 ANKRD36C ANKRD39 ANKRD54 ANKRD63 ANXA5 APLP1 APOBEC3A APOBEC3C APOBEC3F APOBEC3H APPL2 ARHGAP33 ARID5A ARID5B ARL11 ARPP21 ASPNAT ASTL ASXL2 ATP13A4 ATP13A5 ATP4A ATRAID AVPR1B B9D1 BAIAP2L2 BANP BDH1 BLK BLMH BLTP2 BNIP3L BPGM BRAT1 BTBD3 BTF3L4 BUB1B C12orf75 C16orf95 C1QTNF6 C1orf116 C1orf185 C1orf74 C22orf23 C4BPA C4BPB C8orf74 CA5A CAB39L CABCOCO1 CACNA1E CAD CALD1 CAMK1G CAPNS1 CARD10 CARD11 CBX6 CBY1 CCDC121 CCDC144A CCDC50 CCDC6 CCDC70 CCR4 CD22 CD34 CD46 CD55 CDADC1 CDC42EP1 CDCA2 CDK1 CDKN2C CENPA CEP19 CEP350 CEP55 CGREF1 CHST12 CIAO1 CIB4 CIMIP2C CIMIP4 CLASP2 CLDN1 CLDN16 CLDN23 CLIP3 CMTM6 CNGA3 CNNM3 CNNM4 CNOT10 CNOT4 COA5 CORO6 COX4I1 COX5B COX6B1 COX7A1 CPD CR1 CR1L CR2 CRACDL CRTAP CRYBA1 CSNK1E CTDSPL CTSB CYB5R5 CYP26A1 CYP26C1 CYREN CZIB DCLK3 DDX17 DEFB107B DEFB130A DEFB134 DEFB135 DEFB136 DHRS12 DHRS13 DHRS7B DHX9 DIO1 DLC1 DLEC1 DLEU7 DLG1 DMC1 DMKN DMRTA2 DNAJB7 DNAJC5G DNAL4 DOCK5 DOK7 DPF1 DPYSL2 DPYSL5 DRC1 DRC9 DUSP2 DYNC1LI1 DYNLT2B DYRK3 EBF2 EBPL EFCAB5 EIF2AK4 EIF2B4 EIF2D EIF3B EIF3L EMC2 EMC8 EMILIN1 ENTPD4 EPC2 EPM2AIP1 EPN2 EPS15 ERI1 ETV2 EVPLL EXOC6 EXOG EXOSC9 FAF1 FAHD2B FAM124A FAM167A FAM178B FAM180A FAM187B FAM193A FAM222B FAM227A FAM86B1 FAM86B2 FBXL2 FBXO31 FBXO45 FBXW10 FCAMR FCMR FDFT1 FFAR1 FFAR2 FFAR3 FFAR4 FGF12 FLOT2 FNDC3A FNDC4 FOXC2 FOXF1 FOXL1 FRA10AC1 FSIP1 FXYD1 FXYD3 FXYD5 FXYD7 FYTTD1 G0S2 GALR3 GAPDHS GAREM2 GARRE1 GATA4 GCAT GCKR GGA1 GIT1 GLB1 GMNC GNA12 GNRH1 GOLGA4 GOLGA6L4 GOLGA6L9 GOSR1 GPAT2 GPN1 GPR176 GPR42 GPX7 GRAMD1A GRAP GRK4 GTF3C2 GTPBP1 H1-0 HADHA HADHB HAMP HAUS3 HAUS5 HCST HGFAC HHEX HPN HSD11B1 HSPB6 HTT IDE IER5 IFT172 IFT20 IGFLR1 IL10 IL19 IL1RAP IL20 IL24 IL2RB INPP4A IQCE IRF6 IRF8 ITGA9 ITPRIPL1 JAG1 JMJD1C JOSD1 KANSL3 KCNJ4 KCNK3 KCNRG KCTD17 KCTD9 KDELR3 KHK KIAA1614 KIF11 KIF3C KIF5C KIRREL2 KLHDC4 KLHL25 KMT2B KPNA3 KRT17 KRTCAP3 KRTDAP KTI12 LAMB3 LAMP5 LFNG LGALS1 LGALS2 LGALS9B LGALS9C LGI1 LGI4 LHX4 LIN37 LIPT1 LMAN2L LONRF1 LOXL2 LRCH3 LRFN3 LRPAP1 LRRFIP2 LSR LYAR LYPD6 LYPD6B MAD1L1 MAD2L1 MAFF MAG MAGOH MAP1LC3B MAP2K3 MAPK7 MAPKAPK2 MAPRE3 MARCHF5 MBD5 MELTF METTL3 MFHAS1 MFNG MGAT4A MICALL1 MIEF1 MITD1 MKKS MLH1 MLNR MPST MPV17 MR1 MRPL30 MRPL33 MRPL37 MRPL46 MRPS11 MSANTD1 MSRA MTHFSD MTMR9 MUC20 MXD4 MYD88 MYO18A MYOF NCAPH NCBP2 NCF4 NDNF NEFM NEIL2 NEK8 NELFA NFASC NFKBID NICOL1 NKX3-1 NMB NOP14 NPHS1 NPTXR NRBF2 NRBP1 NRDC NRROS NSD2 NSG1 NSRP1 NTRK3 NUAK1 NUDT1 NUFIP2 NUP205 OPA1 ORC4 OSBPL9 OST4 OSTN OTOF OTOP1 OXR1 OXSR1 P3H2 PAK2 PAK5 PCYT1A PDCD6IP PDE5A PDE6C PDE8A PDXP PFKFB2 PHF11 PHF12 PICK1 PIGR PIGS PIGX PIGZ PINX1 PIPOX PLA2G6 PLCB2 PLCD1 PLXNA2 PM20D1 PMFBP1 PNMA2 POLDIP2 POLN POLR2F POLR2I POLR3B PPM1G PPP1R14A PPP1R3B PPP2R2A PRDM5 PREB PROCA1 PRODH2 PROSER3 PRPF38A PRR30 PRSS55 PSENEN PTK2B PYDC2 QRFPR RAB10 RAB11FIP4 RAB34 RAB3B RAC2 RASGRP1 RBKS RBM42 RBP4 RCBTB1 RGS12 RGS8 RHOBTB1 RHOT1 RNASEH2B RND3 RNF11 RNF168 RNF4 RP1L1 RPL23A RPL35A RSPO2 RTKN2 RUBCN SACK1G SARM1 SBSN SCN1B SCN5A SDF2 SDHAF1 SDK1 SEC11A SELENOI SEMA4C SENP5 SERPINE3 SERTAD4 SETDB2 SEZ6 SH3BP1 SH3BP2 SLC13A2 SLC13A4 SLC16A8 SLC22A14 SLC26A9 SLC28A1 SLC30A3 SLC35B4 SLC35F6 SLC35G1 SLC35G5 SLC46A1 SLC47A1 SLC47A2 SLC4A1AP SLC51A SLC5A10 SLC5A6 SLC75A1 SLC7A5 SLX4IP SMCO1 SMIM43 SNAP25 SNX17 SNX8 SOX10 SOX7 SPAG11A SPAG11B SPATA31H1 SPECC1 SPINT2 SPRY1 SPRYD7 SPTLC3 SRP14 SSH2 ST13 STAC STARD7 STMN4 STMP1 STRA8 STX6 SUN2 SUPT6H SUSD5 SUZ12 SYNE4 SYNGR1 TAB1 TAOK1 TBCB TCF23 TFRC THAP8 THBS1 TLCD1 TM4SF19 TMCO5A TMEM11 TMEM127 TMEM128 TMEM131 TMEM140 TMEM147 TMEM184A TMEM184B TMEM207 TMEM214 TMEM26 TMEM263 TMEM74 TMIGD1 TMPPE TMPRSS6 TNIP2 TNKS TOMM22 TP53I13 TP63 TRAF3IP3 TRAF4 TRANK1 TRIM13 TRIM35 TRIM54 TRIM71 TRIOBP TRMT9B TSGA10 TSLIG3B TST TTC39A TTYH3 TUT4 TXNDC12 TYROBP U2AF1L4 UBP1 UBXN7 UCN ULK2 UNC50 UPK1A USF2 USP17L2 USP22 UTP25 UTS2B VILL VMA12 VTN VWA3B WASHC4 WDR53 WDR62 WDR73 WDR91 XKR6 XPNPEP3 XPR1 YIPF1 YOD1 ZAP70 ZBTB32 ZBTB49 ZCCHC14 ZDHHC19 ZEB2 ZFP14 ZFP82 ZFYVE28 ZFYVE9 ZNF146 ZNF181 ZNF211 ZNF260 ZNF30 ZNF302 ZNF365 ZNF382 ZNF395 ZNF461 ZNF512 ZNF513 ZNF529 ZNF565 ZNF566 ZNF592 ZNF599 ZNF705B ZNF705D ZNF705G ZNF792 ZNF850 ZSCAN2

Column: media-2.xlsx-Table_S6_BAGHan_genes-Unnamed_1
Genes (675): ABHD1 ABHD15 ABRA ACAA1 ACBD6 ACTR1B ACVR2A ADAMTSL3 ADD1 ADGRF3 ADO ADRA1A ADRA2B ADRA2C AGBL3 AGBL5 AKAP10 AKAP13 AKR1B1 AKR1B10 AKR1B15 ALDH3A1 ALDH3A2 ALDOC ALKBH6 ALPK3 AMZ1 ANGPT1 ANK3 ANKEF1 ANKRD13B ANKRD23 ANKRD36 ANKRD36C ANKRD39 ANKRD54 ANKRD63 ANXA5 APLP1 APOBEC3A APOBEC3C APOBEC3F APOBEC3H APPL2 ARHGAP33 ARID5A ARID5B ARL11 ARPP21 ASPNAT ASTL ASXL2 ATP13A4 ATP13A5 ATP4A ATRAID AVPR1B B9D1 BAIAP2L2 BANP BDH1 BLK BLMH BLTP2 BNIP3L BPGM BRAT1 BTBD3 BTF3L4 BUB1B C12orf75 C16orf95 C1QTNF6 C1orf116 C1orf185 C1orf74 C22orf23 C4BPA C4BPB C8orf74 CA5A CAB39L CABCOCO1 CACNA1E CAD CALD1 CAMK1G CAPNS1 CARD10 CARD11 CBX6 CBY1 CCDC121 CCDC144A CCDC50 CCDC6 CCDC70 CCR4 CD22 CD34 CD46 CD55 CDADC1 CDC42EP1 CDCA2 CDK1 CDKN2C CENPA CEP19 CEP350 CEP55 CGREF1 CHST12 CIAO1 CIB4 CIMIP2C CIMIP4 CLASP2 CLDN1 CLDN16 CLDN23 CLIP3 CMTM6 CNGA3 CNNM3 CNNM4 CNOT10 CNOT4 COA5 CORO6 COX4I1 COX5B COX6B1 COX7A1 CPD CR1 CR1L CR2 CRACDL CRTAP CRYBA1 CSNK1E CTDSPL CTSB CYB5R5 CYP26A1 CYP26C1 CYREN CZIB DCLK3 DDX17 DEFB107B DEFB130A DEFB134 DEFB135 DEFB136 DHRS12 DHRS13 DHRS7B DHX9 DIO1 DLC1 DLEC1 DLEU7 DLG1 DMC1 DMKN DMRTA2 DNAJB7 DNAJC5G DNAL4 DOCK5 DOK7 DPF1 DPYSL2 DPYSL5 DRC1 DRC9 DUSP2 DYNC1LI1 DYNLT2B DYRK3 EBF2 EBPL EFCAB5 EIF2AK4 EIF2B4 EIF2D EIF3B EIF3L EMC2 EMC8 EMILIN1 ENTPD4 EPC2 EPM2AIP1 EPN2 EPS15 ERI1 ETV2 EVPLL EXOC6 EXOG EXOSC9 FAF1 FAHD2B FAM124A FAM167A FAM178B FAM180A FAM187B FAM193A FAM222B FAM227A FAM86B1 FAM86B2 FBXL2 FBXO31 FBXO45 FBXW10 FCAMR FCMR FDFT1 FFAR1 FFAR2 FFAR3 FFAR4 FGF12 FLOT2 FNDC3A FNDC4 FOXC2 FOXF1 FOXL1 FRA10AC1 FSIP1 FXYD1 FXYD3 FXYD5 FXYD7 FYTTD1 G0S2 GALR3 GAPDHS GAREM2 GARRE1 GATA4 GCAT GCKR GGA1 GIT1 GLB1 GMNC GNA12 GNRH1 GOLGA4 GOLGA6L10 GOLGA6L4 GOLGA6L9 GOSR1 GPAT2 GPN1 GPR176 GPR42 GPX7 GRAMD1A GRAP GRK4 GTF3C2 GTPBP1 H1-0 HADHA HADHB HAMP HAUS3 HAUS5 HCST HGFAC HHEX HPN HSD11B1 HSPB6 HTT IDE IER5 IFT172 IFT20 IGFLR1 IL10 IL19 IL1RAP IL20 IL24 IL2RB INPP4A IQCE IRF6 IRF8 ITGA9 ITPRIPL1 JAG1 JMJD1C JOSD1 KANSL3 KCNJ4 KCNK3 KCNRG KCTD17 KCTD9 KDELR3 KHK KIAA1614 KIF11 KIF3C KIF5C KIRREL2 KLHDC4 KLHL25 KMT2B KPNA3 KRT17 KRTCAP3 KRTDAP KTI12 LAMB3 LAMP5 LFNG LGALS1 LGALS2 LGALS9B LGALS9C LGI1 LGI4 LHX4 LIN37 LIPT1 LMAN2L LONRF1 LOXL2 LRCH3 LRFN3 LRPAP1 LRRFIP2 LSR LYAR LYPD6 LYPD6B MAD1L1 MAD2L1 MAFF MAG MAGOH MAP1LC3B MAP2K3 MAPK7 MAPKAPK2 MAPRE3 MBD5 MELTF METTL3 MFHAS1 MFNG MGAT4A MICALL1 MIEF1 MITD1 MKKS MLH1 MLNR MPST MPV17 MR1 MRPL30 MRPL33 MRPL37 MRPL46 MRPS11 MSANTD1 MSRA MTHFSD MTMR9 MUC20 MXD4 MYD88 MYO18A MYOF NATD1 NCAPH NCBP2 NCF4 NDNF NEFM NEIL2 NEK8 NELFA NFASC NFKBID NICOL1 NKX3-1 NMB NOL12 NOP14 NPHS1 NPTXR NRBF2 NRBP1 NRDC NRROS NSD2 NSG1 NSRP1 NTRK3 NUAK1 NUDT1 NUFIP2 NUP205 OPA1 ORC4 OSBPL9 OST4 OSTN OTOF OTOP1 OXR1 OXSR1 P3H2 PAK2 PAK5 PAK6 PCYT1A PDCD6IP PDE5A PDE6C PDE8A PDXP PFKFB2 PHF11 PHF12 PICK1 PIGR PIGS PIGX PIGZ PINX1 PIPOX PLA2G6 PLCB2 PLCD1 PLXNA2 PM20D1 PMFBP1 PNMA2 POLDIP2 POLN POLR2F POLR2I POLR3B PPM1G PPP1R14A PPP1R3B PPP2R2A PRAG1 PRDM5 PREB PROCA1 PRODH2 PROSER3 PRPF38A PRR30 PRSS55 PSENEN PTK2B PYDC2 QRFPR RAB10 RAB11FIP4 RAB34 RAB3B RAC2 RASGRP1 RBKS RBM42 RBP4 RCBTB1 RGS12 RGS8 RHOBTB1 RHOT1 RNASEH2B RND3 RNF11 RNF168 RNF4 RP1L1 RPL23A RPL35A RSPO2 RTKN2 RUBCN SACK1G SARM1 SBSN SCN1B SCN5A SDF2 SDHAF1 SDK1 SEC11A SELENOI SEMA4C SENP5 SERPINE3 SERTAD4 SETDB2 SEZ6 SH3BP1 SH3BP2 SLC13A2 SLC13A4 SLC16A8 SLC22A14 SLC26A9 SLC28A1 SLC30A3 SLC35B4 SLC35F6 SLC35G1 SLC35G5 SLC46A1 SLC47A1 SLC47A2 SLC4A1AP SLC51A SLC5A10 SLC5A6 SLC75A1 SLC7A5 SLX4IP SMCO1 SMIM43 SNAP25 SNX17 SNX8 SOX10 SOX7 SPAG11A SPAG11B SPATA31H1 SPECC1 SPINT2 SPRY1 SPRYD7 SPTLC3 SRP14 SSH2 ST13 STAC STARD7 STMN4 STMP1 STRA8 STX6 SUN2 SUPT6H SUSD5 SUZ12 SYNE4 SYNGR1 TAB1 TAOK1 TBCB TCF23 TFRC THAP8 THBS1 TLCD1 TM4SF19 TMCO5A TMEM11 TMEM127 TMEM128 TMEM131 TMEM140 TMEM147 TMEM184A TMEM184B TMEM207 TMEM214 TMEM26 TMEM263 TMEM74 TMIGD1 TMPPE TMPRSS6 TNIP2 TNKS TOMM22 TP53I13 TP63 TRAF3IP3 TRAF4 TRANK1 TRIM13 TRIM35 TRIM54 TRIM71 TRIOBP TRMT9B TSGA10 TSLIG3B TST TTC39A TTYH3 TUT4 TXNDC12 TYROBP U2AF1L4 UBP1 UBXN7 UCN ULK2 UNC50 UPK1A USF2 USP17L2 USP22 UTP25 UTS2B VILL VMA12 VTN VWA3B WASHC4 WDR53 WDR62 WDR73 WDR91 XKR6 XPNPEP3 XPR1 YIPF1 YOD1 ZAP70 ZBTB32 ZBTB49 ZCCHC14 ZDHHC19 ZEB2 ZFP14 ZFP82 ZFYVE28 ZFYVE9 ZNF146 ZNF181 ZNF211 ZNF260 ZNF30 ZNF302 ZNF365 ZNF382 ZNF395 ZNF461 ZNF512 ZNF513 ZNF529 ZNF565 ZNF566 ZNF592 ZNF599 ZNF705B ZNF705D ZNF705G ZNF792 ZNF850 ZSCAN2

Column: media-2.xlsx-Table_S6_BAGHan_genes-Unnamed_8
Genes (672): ABHD1 ABHD15 ABRA ACAA1 ACBD6 ACTR1B ACVR2A ADAMTSL3 ADD1 ADGRF3 ADO ADRA1A ADRA2B ADRA2C AGBL3 AGBL5 AKAP10 AKAP13 AKR1B1 AKR1B10 AKR1B15 ALDH3A1 ALDH3A2 ALDOC ALKBH6 ALPK3 AMZ1 ANGPT1 ANK3 ANKEF1 ANKRD13B ANKRD23 ANKRD36 ANKRD36C ANKRD39 ANKRD54 ANKRD63 ANXA5 APLP1 APOBEC3A APOBEC3C APOBEC3F APOBEC3H APPL2 ARHGAP33 ARID5A ARID5B ARL11 ARPP21 ASPNAT ASTL ASXL2 ATP13A4 ATP13A5 ATP4A ATRAID AVPR1B B9D1 BAIAP2L2 BANP BDH1 BLK BLMH BLTP2 BNIP3L BPGM BRAT1 BTBD3 BTF3L4 BUB1B C12orf75 C16orf95 C1QTNF6 C1orf116 C1orf185 C1orf74 C22orf23 C4BPA C4BPB C8orf74 CA5A CAB39L CABCOCO1 CACNA1E CAD CALD1 CAMK1G CAPNS1 CARD10 CARD11 CBX6 CBY1 CCDC121 CCDC144A CCDC50 CCDC6 CCDC70 CCR4 CD22 CD34 CD46 CD55 CDADC1 CDC42EP1 CDCA2 CDK1 CDKN2C CENPA CEP19 CEP350 CEP55 CGREF1 CHST12 CIAO1 CIB4 CIMIP2C CIMIP4 CLASP2 CLDN1 CLDN16 CLDN23 CLIP3 CMTM6 CNGA3 CNNM3 CNNM4 CNOT10 CNOT4 COA5 CORO6 COX4I1 COX5B COX6B1 COX7A1 CPD CR1 CR1L CR2 CRACDL CRTAP CRYBA1 CSNK1E CTDSPL CTSB CYB5R5 CYP26A1 CYP26C1 CYREN CZIB DCLK3 DDX17 DEFB107B DEFB130A DEFB134 DEFB135 DEFB136 DHRS12 DHRS13 DHRS7B DHX9 DIO1 DLC1 DLEC1 DLEU7 DLG1 DMC1 DMKN DMRTA2 DNAJB7 DNAJC5G DNAL4 DOCK5 DOK7 DPF1 DPYSL2 DPYSL5 DRC1 DRC9 DUSP2 DYNC1LI1 DYNLT2B DYRK3 EBF2 EBPL EFCAB5 EIF2AK4 EIF2B4 EIF2D EIF3B EIF3L EMC2 EMC8 EMILIN1 ENTPD4 EPC2 EPM2AIP1 EPN2 EPS15 ERI1 ETV2 EVPLL EXOC6 EXOG EXOSC9 FAF1 FAHD2B FAM124A FAM167A FAM178B FAM180A FAM187B FAM193A FAM222B FAM227A FAM86B1 FAM86B2 FBXL2 FBXO31 FBXO45 FBXW10 FCAMR FCMR FDFT1 FFAR1 FFAR2 FFAR3 FFAR4 FGF12 FLOT2 FNDC3A FNDC4 FOXC2 FOXF1 FOXL1 FRA10AC1 FSIP1 FXYD1 FXYD3 FXYD5 FXYD7 FYTTD1 G0S2 GALR3 GAPDHS GAREM2 GARRE1 GATA4 GCAT GCKR GGA1 GIT1 GLB1 GMNC GNA12 GNRH1 GOLGA4 GOLGA6L10 GOLGA6L4 GOLGA6L9 GOSR1 GPAT2 GPN1 GPR176 GPR42 GPX7 GRAMD1A GRAP GRK4 GTF3C2 GTPBP1 H1-0 HADHA HADHB HAMP HAUS3 HAUS5 HCST HGFAC HHEX HPN HSD11B1 HSPB6 HTT IDE IER5 IFT172 IFT20 IGFLR1 IL10 IL19 IL1RAP IL20 IL24 IL2RB INPP4A IQCE IRF6 IRF8 ITGA9 ITPRIPL1 JAG1 JMJD1C JOSD1 KANSL3 KCNJ4 KCNK3 KCNRG KCTD17 KCTD9 KDELR3 KHK KIAA1614 KIF11 KIF3C KIF5C KIRREL2 KLHDC4 KLHL25 KPNA3 KRT17 KRTCAP3 KRTDAP KTI12 LAMB3 LAMP5 LFNG LGALS1 LGALS2 LGALS9B LGALS9C LGI1 LGI4 LHX4 LIN37 LIPT1 LMAN2L LONRF1 LOXL2 LRCH3 LRFN3 LRPAP1 LRRFIP2 LSR LYAR LYPD6 LYPD6B MAD1L1 MAD2L1 MAFF MAG MAGOH MAP1LC3B MAP2K3 MAPK7 MAPKAPK2 MAPRE3 MBD5 MELTF METTL3 MFHAS1 MFNG MGAT4A MICALL1 MIEF1 MITD1 MKKS MLH1 MLNR MPST MPV17 MR1 MRPL30 MRPL33 MRPL37 MRPL46 MRPS11 MSANTD1 MSRA MTHFSD MTMR9 MUC20 MXD4 MYD88 MYO18A MYOF NATD1 NCAPH NCBP2 NCF4 NDNF NEFM NEIL2 NEK8 NELFA NFASC NFKBID NICOL1 NKX3-1 NMB NOL12 NOP14 NPHS1 NPTXR NRBF2 NRBP1 NRDC NRROS NSD2 NSRP1 NTRK3 NUAK1 NUDT1 NUFIP2 NUP205 OPA1 ORC4 OSBPL9 OST4 OSTN OTOF OTOP1 OXR1 OXSR1 P3H2 PAK2 PAK5 PAK6 PCYT1A PDCD6IP PDE5A PDE6C PDE8A PDXP PFKFB2 PHF11 PHF12 PICK1 PIGR PIGS PIGX PIGZ PINX1 PIPOX PLA2G6 PLCB2 PLCD1 PLXNA2 PM20D1 PMFBP1 PNMA2 POLDIP2 POLN POLR2F POLR2I POLR3B PPM1G PPP1R14A PPP1R3B PPP2R2A PRDM5 PREB PROCA1 PRODH2 PROSER3 PRPF38A PRR30 PRSS55 PSENEN PTK2B PYDC2 QRFPR RAB10 RAB11FIP4 RAB34 RAB3B RAC2 RASGRP1 RBKS RBM42 RBP4 RCBTB1 RGS12 RGS8 RHOBTB1 RHOT1 RNASEH2B RND3 RNF11 RNF168 RNF4 RP1L1 RPL23A RPL35A RSPO2 RTKN2 RUBCN SACK1G SARM1 SBSN SCN1B SCN5A SDF2 SDHAF1 SDK1 SEC11A SELENOI SEMA4C SENP5 SERPINE3 SERTAD4 SETDB2 SEZ6 SH3BP1 SH3BP2 SLC13A2 SLC13A4 SLC16A8 SLC22A14 SLC26A9 SLC28A1 SLC30A3 SLC35B4 SLC35F6 SLC35G1 SLC35G5 SLC46A1 SLC47A1 SLC47A2 SLC4A1AP SLC51A SLC5A10 SLC5A6 SLC75A1 SLC7A5 SLX4IP SMCO1 SMIM43 SNAP25 SNX17 SNX8 SOX10 SOX7 SPAG11A SPAG11B SPATA31H1 SPECC1 SPINT2 SPRY1 SPRYD7 SPTLC3 SRP14 SSH2 ST13 STAC STARD7 STMN4 STMP1 STRA8 STX6 SUN2 SUPT6H SUSD5 SUZ12 SYNE4 SYNGR1 TAB1 TAOK1 TBCB TCF23 TFRC THAP8 THBS1 TLCD1 TM4SF19 TMCO5A TMEM11 TMEM127 TMEM128 TMEM131 TMEM140 TMEM147 TMEM184A TMEM184B TMEM207 TMEM214 TMEM26 TMEM263 TMEM74 TMIGD1 TMPPE TMPRSS6 TNIP2 TNKS TOMM22 TP53I13 TP63 TRAF3IP3 TRAF4 TRANK1 TRIM13 TRIM35 TRIM54 TRIM71 TRIOBP TRMT9B TSGA10 TSLIG3B TST TTC39A TTYH3 TUT4 TXNDC12 TYROBP U2AF1L4 UBP1 UBXN7 UCN ULK2 UNC50 UPK1A USF2 USP17L2 USP22 UTP25 UTS2B VILL VMA12 VTN VWA3B WASHC4 WDR53 WDR62 WDR73 WDR91 XKR6 XPNPEP3 XPR1 YIPF1 YOD1 ZAP70 ZBTB32 ZBTB49 ZCCHC14 ZDHHC19 ZEB2 ZFP14 ZFP82 ZFYVE28 ZFYVE9 ZNF146 ZNF181 ZNF211 ZNF260 ZNF30 ZNF302 ZNF365 ZNF382 ZNF395 ZNF461 ZNF512 ZNF513 ZNF529 ZNF565 ZNF566 ZNF592 ZNF599 ZNF705B ZNF705D ZNF705G ZNF792 ZNF850 ZSCAN2

Column: media-2.xlsx-Table_S7_BAGHan_4_mapping-Table_S7_BAGHan_genes_mapped_by_all_four_methods_positional_eQTL_chromatin_interaction_and_MAGMA_gene-based_test
Genes (52): ABHD1 AGBL5 AKAP10 AMZ1 ANKRD54 ARHGAP33 C16orf95 C22orf23 CABCOCO1 CGREF1 COX6B1 DEFB135 DPYSL5 EIF3L EMILIN1 EPM2AIP1 ETV2 GALR3 GCAT GNA12 GOLGA4 H1-0 HAUS5 HSPB6 IGFLR1 KHK KMT2B LGALS9B LIN37 LRRFIP2 MAPRE3 MFHAS1 MICALL1 MLH1 MSRA MTMR9 OST4 PDE8A POLR2F PRDM5 PREB PROSER3 PSENEN RBM42 RP1L1 SPECC1 TCF23 TMEM214 TRIOBP U2AF1L4 XKR6 ZBTB32

Column: media-2.xlsx-Table_S7_BAGHan_4_mapping-Unnamed_9
Genes (53): ABHD1 AGBL5 AKAP10 AMZ1 ANKRD54 ARHGAP33 C16orf95 C22orf23 CABCOCO1 CGREF1 COX6B1 DEFB135 DPYSL5 EIF3L EMILIN1 EPM2AIP1 ETV2 GALR3 GCAT GNA12 GOLGA4 H1-0 HAUS5 HSPB6 IGFLR1 KHK KMT2B LGALS9B LIN37 LRRFIP2 MAPRE3 MFHAS1 MICALL1 MLH1 MSRA MTMR9 NOL12 OST4 PDE8A POLR2F PRDM5 PREB PROSER3 PSENEN RBM42 RP1L1 SPECC1 TCF23 TMEM214 TRIOBP U2AF1L4 XKR6 ZBTB32

Column: media-2.xlsx-Table_S9_BAGHan_gene_expression-Table_S9_Average_gene_expression_log2_across_54_tissues_for_genes_linked_to_BAGHan_GTEx_v8
Genes (668): ABHD1 ABHD15 ABRA ACAA1 ACTR1B ACVR2A ADAMTSL3 ADD1 ADGRF3 ADO ADRA1A ADRA2C AGBL3 AGBL5 AKAP10 AKAP13 AKR1B1 AKR1B10 AKR1B15 ALDH3A1 ALDH3A2 ALDOC ALKBH6 ALPK3 AMZ1 ANGPT1 ANK3 ANKEF1 ANKRD13B ANKRD23 ANKRD36 ANKRD36C ANKRD39 ANKRD54 ANKRD63 ANXA5 APLP1 APOBEC3A APOBEC3C APOBEC3F APOBEC3H APPL2 ARHGAP33 ARID5A ARID5B ARL11 ARPP21 ASPNAT ASTL ASXL2 ATP13A4 ATP13A5 ATP4A ATRAID AVPR1B B9D1 BAIAP2L2 BANP BDH1 BLK BLMH BLTP2 BNIP3L BPGM BRAT1 BTBD3 BTF3L4 BUB1B C12orf75 C16orf95 C1QTNF6 C1orf116 C1orf185 C1orf74 C22orf23 C4BPA C4BPB C8orf74 CA5A CAB39L CABCOCO1 CACNA1E CAD CALD1 CAMK1G CAPNS1 CARD10 CARD11 CBX6 CBY1 CCDC121 CCDC144A CCDC50 CCDC6 CCDC70 CCR4 CD22 CD34 CD46 CD55 CDADC1 CDC42EP1 CDCA2 CDK1 CDKN2C CENPA CEP19 CEP350 CEP55 CGREF1 CHST12 CIAO1 CIB4 CIMIP2C CIMIP4 CLASP2 CLDN1 CLDN16 CLDN23 CLIP3 CMTM6 CNGA3 CNNM3 CNNM4 CNOT10 CNOT4 COA5 CORO6 COX4I1 COX5B COX6B1 COX7A1 CPD CR1 CR1L CR2 CRACDL CRTAP CRYBA1 CSNK1E CTDSPL CTSB CYB5R5 CYP26A1 CYP26C1 CYREN CZIB DCLK3 DDX17 DEFB107B DEFB130A DEFB134 DEFB135 DEFB136 DHRS12 DHRS13 DHRS7B DHX9 DIO1 DLC1 DLEC1 DLEU7 DLG1 DMC1 DMKN DMRTA2 DNAJB7 DNAJC5G DNAL4 DOCK5 DOK7 DPF1 DPYSL2 DPYSL5 DRC1 DRC9 DUSP2 DYNC1LI1 DYNLT2B DYRK3 EBF2 EBPL EFCAB5 EIF2AK4 EIF2B4 EIF2D EIF3B EIF3L EMC2 EMC8 EMILIN1 ENTPD4 EPC2 EPM2AIP1 EPN2 EPS15 ERI1 ETV2 EVPLL EXOC6 EXOG EXOSC9 FAF1 FAHD2B FAM124A FAM167A FAM178B FAM180A FAM187B FAM193A FAM222B FAM227A FAM86B1 FAM86B2 FBXL2 FBXO31 FBXO45 FBXW10 FCAMR FCMR FDFT1 FFAR1 FFAR2 FFAR3 FFAR4 FGF12 FLOT2 FNDC3A FNDC4 FOXC2 FOXF1 FOXL1 FRA10AC1 FSIP1 FXYD1 FXYD3 FXYD5 FXYD7 FYTTD1 G0S2 GALR3 GAPDHS GAREM2 GARRE1 GATA4 GCAT GCKR GGA1 GIT1 GLB1 GMNC GNA12 GNRH1 GOLGA4 GOLGA6L4 GOLGA6L9 GOSR1 GPAT2 GPN1 GPR176 GPR42 GPX7 GRAMD1A GRAP GRK4 GTF3C2 GTPBP1 H1-0 HADHA HADHB HAMP HAUS3 HAUS5 HCST HGFAC HHEX HPN HSD11B1 HSPB6 HTT IDE IER5 IFT172 IFT20 IGFLR1 IL10 IL19 IL1RAP IL20 IL24 IL2RB INPP4A IQCE IRF6 IRF8 ITGA9 ITPRIPL1 JAG1 JMJD1C JOSD1 KANSL3 KCNJ4 KCNK3 KCNRG KCTD17 KCTD9 KDELR3 KHK KIAA1614 KIF11 KIF3C KIF5C KIRREL2 KLHDC4 KLHL25 KMT2B KPNA3 KRT17 KRTCAP3 KRTDAP KTI12 LAMB3 LAMP5 LFNG LGALS1 LGALS2 LGALS9B LGALS9C LGI1 LGI4 LHX4 LIN37 LIPT1 LMAN2L LONRF1 LOXL2 LRCH3 LRFN3 LRPAP1 LRRFIP2 LSR LYAR LYPD6 LYPD6B MAD1L1 MAD2L1 MAFF MAG MAGOH MAP1LC3B MAP2K3 MAPK7 MAPKAPK2 MAPRE3 MARCHF5 MBD5 MELTF METTL3 MFHAS1 MFNG MGAT4A MICALL1 MIEF1 MITD1 MKKS MLH1 MLNR MPST MPV17 MR1 MRPL30 MRPL33 MRPL37 MRPL46 MRPS11 MSANTD1 MSRA MTHFSD MTMR9 MUC20 MXD4 MYD88 MYO18A MYOF NCAPH NCBP2 NCF4 NDNF NEFM NEIL2 NEK8 NELFA NFASC NFKBID NICOL1 NKX3-1 NMB NOP14 NPHS1 NPTXR NRBF2 NRBP1 NRDC NRROS NSD2 NSG1 NSRP1 NTRK3 NUAK1 NUDT1 NUFIP2 NUP205 OPA1 ORC4 OSBPL9 OST4 OSTN OTOF OTOP1 OXR1 OXSR1 P3H2 PAK2 PAK5 PCYT1A PDCD6IP PDE5A PDE6C PDE8A PDXP PFKFB2 PHF11 PHF12 PICK1 PIGR PIGS PIGX PIGZ PINX1 PIPOX PLA2G6 PLCB2 PLCD1 PLXNA2 PM20D1 PMFBP1 PNMA2 POLDIP2 POLN POLR2F POLR2I POLR3B PPM1G PPP1R14A PPP1R3B PPP2R2A PRDM5 PREB PROCA1 PRODH2 PROSER3 PRPF38A PRR30 PRSS55 PSENEN PTK2B PYDC2 QRFPR RAB10 RAB11FIP4 RAB34 RAB3B RAC2 RASGRP1 RBKS RBM42 RBP4 RCBTB1 RGS12 RGS8 RHOBTB1 RHOT1 RNASEH2B RND3 RNF11 RNF168 RNF4 RP1L1 RPL23A RPL35A RSPO2 RTKN2 RUBCN SACK1G SARM1 SBSN SCN1B SCN5A SDF2 SDHAF1 SDK1 SEC11A SELENOI SEMA4C SENP5 SERPINE3 SERTAD4 SETDB2 SEZ6 SH3BP1 SH3BP2 SLC13A2 SLC13A4 SLC16A8 SLC22A14 SLC26A9 SLC28A1 SLC30A3 SLC35B4 SLC35F6 SLC35G1 SLC35G5 SLC46A1 SLC47A1 SLC47A2 SLC4A1AP SLC51A SLC5A10 SLC5A6 SLC75A1 SLC7A5 SLX4IP SMCO1 SMIM43 SNAP25 SNX17 SNX8 SOX7 SPAG11A SPAG11B SPATA31H1 SPECC1 SPINT2 SPRY1 SPRYD7 SPTLC3 SRP14 SSH2 ST13 STAC STARD7 STMN4 STMP1 STRA8 STX6 SUN2 SUPT6H SUSD5 SUZ12 SYNE4 SYNGR1 TAB1 TAOK1 TBCB TCF23 TFRC THAP8 THBS1 TLCD1 TM4SF19 TMCO5A TMEM11 TMEM127 TMEM128 TMEM131 TMEM140 TMEM147 TMEM184A TMEM184B TMEM207 TMEM214 TMEM26 TMEM263 TMEM74 TMIGD1 TMPPE TMPRSS6 TNIP2 TNKS TOMM22 TP53I13 TP63 TRAF3IP3 TRAF4 TRANK1 TRIM13 TRIM35 TRIM54 TRIM71 TRIOBP TRMT9B TSGA10 TSLIG3B TST TTC39A TTYH3 TUT4 TXNDC12 TYROBP U2AF1L4 UBP1 UBXN7 UCN ULK2 UNC50 UPK1A USF2 USP17L2 USP22 UTP25 UTS2B VILL VMA12 VTN VWA3B WASHC4 WDR53 WDR62 WDR73 WDR91 XKR6 XPNPEP3 XPR1 YIPF1 YOD1 ZAP70 ZBTB32 ZBTB49 ZCCHC14 ZDHHC19 ZEB2 ZFP14 ZFP82 ZFYVE28 ZFYVE9 ZNF146 ZNF181 ZNF211 ZNF260 ZNF30 ZNF302 ZNF365 ZNF382 ZNF395 ZNF461 ZNF512 ZNF513 ZNF529 ZNF565 ZNF566 ZNF592 ZNF599 ZNF705B ZNF705D ZNF705G ZNF792 ZNF850 ZSCAN2
